Paper: PMC5056807
Gene lists read by software from the paper's tables and supplementary files (Rummagene). Names were converted to human gene symbols, whatever the organism studied; row order is not kept.

Column: v1.xml-Table_1-Gene
Genes (12): FABP2 ABCG8 PCSK9 ABCG1 FAS DGAT1 CD36 SREBF2 MTTP ABCG5 ABCA1 CETP
